Gene lists read by software from the paper's tables and supplementary files (Rummagene). Names were converted to human gene symbols, whatever the organism studied; row order is not kept.

Genes (29): AFG3L2 ATN1 ATXN1 ATXN10 ATXN3 ATXN7 CACNA1A CACNA1G CCDC88C DAB1 DNMT1 EEF2 ELOVL4 ELOVL5 FGF14 ITPR1 KCNC3 NOP56 PDYN PLEKHG4 PNPT1 PPP2R2B PRKCG SPTBN2 TBP TGM6 TMEM240 TTBK2 TWNK
Column: 415_2018_9076_MOESM1_ESM.docx-0-Disease_Subtype
Caption: Supplementary material 1 (DOCX 56 KB)

Genes (27): AFG3L2 ATN1 ATXN1 ATXN10 ATXN2 ATXN3 ATXN7 ATXN8 BEAN1 CACNA1A CACNA1G CCDC88C EEF2 ELOVL4 ELOVL5 FGF14 ITPR1 KCNC3 KCND3 NOP56 PDYN PNPT1 PPP2R2B PRKCG TBP TGM6 TTBK2
Column: 415_2018_9076_MOESM1_ESM.docx-0-Gene_Locus
Caption: Supplementary material 1 (DOCX 56 KB)

Paper: PMC6373366
